Source: Rummagene, which extracts columns of genes from supplementary tables. Genes are given as human symbols even where the study used another organism, and not in the table's order.

Genes (15): TLR3, IRF1, CXCL10, IFI6, OAS1, IFNAR2, RPLP0, IFNE, IFIT1, TLR9, IFNAR1, IFNB1, IFNL1, CXCL11, ISG15
Column: ppat.1012702.s010.pdf-0-Gene

Genes (50): CCL5, EPSTI1, IFNB1, TNFSF13B, THEMIS2, IFITM1, GMPR, UBE2L6, PSMB9, IFI35, HLA-B, TNFSF10, IFI44, HERC6, MX1, OASL, CXCL10, OAS1, PARP14, STAT1, IFIT2, SAMD9L, CMPK2, BST2, DTX3L, XAF1, IFIT1, IFI44L, IRF7, STAT2, HERC5, SAMHD1, IFIT3, SHFL, IFI6, RSAD2, ATF3, GBP4, OAS3, OAS2, IFI27, HELZ2, ISG20, ISG15, TRIM22, ETV7, PARP9, DDX60, PLSCR1, IFIH1
Column: ppat.1012702.s013.xlsx-treat_foldchange_2-ensembl_gene_id; ppat.1012702.s013.xlsx-treat_foldchange_2-external_gene_name

Paper: PMC11637430
